Source: Rummagene, which extracts columns of genes from supplementary tables. Genes are given as human symbols even where the study used another organism, and not in the table's order.

Genes (29): HAGH, CAT, TXN2, PRDX6, SOD3, TXN, GSR, NQO2, PRDX3, SIRT1, NOS1, PRDX5, SCARA3, PRDX4, TXNRD2, SOD1, MPO, PRDX1, PRDX2, PDIA3, SMPD3, GPX3, TXNDC17, GLRX, GPX4, TXNDC5, SIRT2, SOD2, GLO1
Column: pnas.202317343.nxml-Table_1-Gene_name

Paper: PMC10895255
